Source: Rummagene, which extracts columns of genes from supplementary tables. Genes are given as human symbols even where the study used another organism, and not in the table's order.

Genes (7): AKAP8, DDX17, DPM1, LAS1L, LRPPRC, PTBP1, STT3B
Column: fphar-10-00397.nxml--Protein_name
Caption: vitro transcribed biotinylated ZEB1-AS1 followed by mass spectrometry. A list of proteins were identified (**Table 2**)  Mass spectrometry analysis of the proteins pulled down by ZEB1-AS1 in HUVECsLRPPRCSTT3BAKAP8RA1L2LAS1LDDX17PCH2UBP10PTBP1DPM1

Paper: PMC6477043
